Paper: PMC8367065
Gene lists read by software from the paper's tables and supplementary files (Rummagene). Names were converted to human gene symbols, whatever the organism studied; row order is not kept.

Column: cm9-134-1885-s001.doc-0-Unnamed_0
Caption: Supplemental Digital Content
Genes (7): HIF1A, IRF1, RUNX3, STAT3, TF, TUG1, UBE3A
